Source: Rummagene, which extracts columns of genes from supplementary tables. Genes are given as human symbols even where the study used another organism, and not in the table's order.

Genes (10): GAPDH, YTHDF1, WTAP, HNRNPD, ALKBH5, FTO, METTL14, METTL3, YTHDF3, YTHDF2
Column: Cytojournal-21-33.nxml-Table_1-Gene

Paper: PMC11474754
